Paper: PMC11964763
Source: Rummagene, which extracts columns of genes from supplementary tables. Genes are given as human symbols even where the study used another organism, and not in the table's order.

Column: mmc5.xlsx-Sheet1-List_of_of_429_esophagus-specific_genes_obtained_from_Human_Protein_Atlas_https_www_proteinatlas_org_humanproteome_tissue_esophagus_accessed_on_August_11_2022
Genes (424): MAL RNASE7 SACK1H RHOD GPR15LG CYSRT1 MAB21L3 DENND2C LGALS9C S100A16 MUC20 OVOL1 FAT2 KRT78 TICAM1 GRB7 HOPX PRSS27 GIPC1 EPHA2 EDAR HEPHL1 CSTA LTB4R2 NOD2 NMU BMAL2 DUOXA1 NIBAN2 TP63 TMPRSS11A IL36RN SDC1 SFN SUSD4 TRNP1 WNT7B KLK13 SPNS2 GSDMC NUAK2 PERP GPR78 IL12A ECM1 CALML3 IL1A ANXA2 FAM110C CCDC190 LAD1 TMPRSS11D GDPD3 LYPD3 GJB5 IL36A GSTP1 RHOV DSP PRDM1 FAM25C CIMAP2 RHBDL2 ANXA8L1 EVPL FBXW10B H2BC9 NLRX1 TPRG1 UPK1A IL36B SLURP2 MUC21 ADH7 IQANK1 TP53AIP1 KLRG2 LY6K RAPGEFL1 ULBP2 BICDL2 TRIM29 DHRS1 CSTB CRYBG2 CAPN1 C6orf132 EPHX3 DYNAP TMPRSS4 ZNF365 KLK11 DSC2 FOXN1 SLURP1 HMGA1 NHLH2 S100A8 ARHGAP27 GLTP DSC3 ARHGAP40 SERPINB2 ENDOU DLK2 C1orf116 SFTA2 TSPO SBSN SEMA4B USH1G ZNF750 TMPRSS11B ZNF724 SLC39A2 MAL2 DTX2 ERO1A KRT16 SPRR2A NECTIN1 FUT3 RND3 CLDN17 EPS8L2 TFAP2C CLCA2 GNA15 EFNA3 PAK6 RARG ANXA8 ESPL1 P2RY2 ATP12A SPINT1 IFNE SMAGP PTK6 FUT6 DEFB4B A2ML1 ZNF185 B3GNT8 SLC7A1 KRT5 RAET1G KLK7 CRYBG1 SPRR2B ZBTB7C SCRIB EPGN AKR1B10 RNF224 CASTOR1 SH3BP1 PPP1R13L RAB25 PRSS22 MAPK13 PHLDB3 ALDH3A1 TACSTD2 WNT10A SACK1D DAPL1 RNF225 HSPB1 IGFL1 KRT13 CAPN14 TXNDC17 CLDN7 SERPINB13 PADI3 CAPNS2 N4BP3 KRT19 KRT4 PKP3 BNC1 SCEL SLC10A6 MROH6 ZNF296 SPINK5 RNF223 S100A9 VSIG10L CPA4 FAM25G DKK4 RIPK4 IFFO2 RASSF10 SULT2B1 RAET1L SOX2 UPK3BL2 MDFI SOX21 FGFBP1 PADI1 SERPINB1 REEP4 KRT6C CKMT1A KRT6B CXCR2 ANKRD22 SPRR1B ANXA1 FGFR3 DSG3 EVPLL LGALS9B DGKA RRM2 DUOX1 CARD14 MAB21L4 SDR16C5 ALOX12 TMEM45B SCNN1B HCAR3 RAET1E MYH8 PLEKHM1 TBX6 CDKN2B ELF3 FOXI2 TRIM16 MYEOV SEMA3F SACK1A IRX4 NIPAL1 MPZL3 SACK1F SERPINB11 GJB2 PHLDA2 FABP5 PGLYRP3 EPN3 TMEM40 EPS8L1 EPHA1 CLIC3 GABRP BARX2 KRT3 ATG9B E2F2 TMEM184A CRNN TICRR TMPRSS13 ALDH3B2 KLK12 CDA MPZL2 IL36G FAM3D DAPP1 KLK8 CDCP1 LYPD2 PITX1 MALL EHD3 FAM25A NECTIN4 JUP KRT32 HR LYNX1-SLURP2 CRB3 UPK3B GJB3 CERS3 SERPINB3 TMPRSS11F ADGRF4 GJB6 IL20RB PI3 SIM2 RNF222 TMEM154 RAB38 SPINK7 ADGRF1 SAMD9 DEGS2 MUC4 SAPCD2 CCDC120 CFAP20DC SPRR1A TMPRSS11E DEFB4A UPK3BL1 PAX9 IRF6 ESRP2 HILPDA SPRR2D LY6D C1QTNF3 MUC22 GGT6 CXCL17 TNFSF9 C3orf80 BNIPL GPR87 ZSWIM4 SDCBP2 GRHL3 UNC93A S100A7A CKMT1B KRT24 CBR3 S100A14 KRT6A IL18 SYT8 SACK1C AQP3 SPRR3 RHCG IL1RN RNF39 FAM135A CRABP2 ITPKC HES2 C15orf62 INAVA STAP2 RABGGTA SH2D3A CLDN4 ALS2CL PGD S100A11 SYTL1 CYP4F22 EDN2 KLF5 IPPK PLEKHG6 HAS3 KRT15 NBEAL2 TGM3 DMRTA2 S100A2 PKP1 PROM2 GRHL1 PGLYRP4 SDR9C7 CRCT1 TXN SOX15 MXD1 SPRR2F FZD10 PPL CTNNBIP1 UPP1 GRPEL2 TUBA1C TGM5 LTB4R SERPINB4 S100A10 GBP6 MPP7 KLK6 LPAR5 PLAC8 COXFA4L2 KLC3 SERPINB5 S100A7 HCAR2 EMP1 CD164L2 TTC9 IVL PLEKHN1 NHERF1 UGT1A7 TENT5B LGALS7 CWH43 LCN1 SACK1G CLCA4 CNFN NKX2-8 CEACAM6 NKX6-1 NCCRP1 PLA2G3 C19orf33 KLK10 TMEM79 TTC22 SACK1B CBLC TTLL12 TP53I3 TGM1 SNX31 RBBP8NL SPRR2E

Column: mmc5.xlsx-Sheet1-Unnamed_2
Genes (423): LTB4R TTLL12 NKX6-1 TXNDC17 ITPKC GJB2 BNIPL KLK7 SERPINB2 FAM135A ESRP2 SCRIB FGFBP1 TPRG1 H2BC9 KRT4 NHERF1 SH3BP1 WNT7B TXN TP63 MPZL2 RNF222 GRB7 CSTA NECTIN4 IVL BICDL2 FBXW10B MUC4 E2F2 GJB5 RARG GRPEL2 PGLYRP3 UPK1A GPR87 RNF39 DUOXA1 PLEKHM1 PERP TMEM45B RABGGTA SAPCD2 SNX31 SPRR2E GIPC1 DAPL1 RAB38 MXD1 SEMA3F KRT13 TGM3 STAP2 C1QTNF3 CAPN14 ZNF750 RNASE7 HCAR2 GSTP1 PHLDB3 DMRTA2 ANXA2 KRT24 SFN PKP1 HEPHL1 DGKA RND3 TTC22 KRT19 PRDM1 TNFSF9 IFNE SOX21 ALOX12 LYNX1-SLURP2 TTC9 SCEL HILPDA CRYBG1 ECM1 CIMAP2 SIM2 S100A7A LY6K LTB4R2 FAM25G ZNF185 IGFL1 EPHA2 LPAR5 UPP1 EMP1 DAPP1 CYSRT1 TMPRSS11D DSC2 RHBDL2 LCN1 MAPK13 MUC20 SUSD4 EPN3 PADI3 CWH43 INAVA IL18 CALML3 TMEM40 KLK8 BMAL2 IL36B C1orf116 SACK1F SPINK7 CNFN S100A10 TGM1 C19orf33 GRHL1 ADH7 GGT6 KLRG2 SEMA4B SACK1A TP53AIP1 SLC10A6 DSP PADI1 RNF225 RAB25 GDPD3 CRNN IRF6 FABP5 CFAP20DC EPS8L1 SYTL1 CRABP2 SLURP1 DSC3 CRYBG2 HAS3 IL12A IL36RN TMEM154 CCDC190 PKP3 MUC22 HMGA1 GPR15LG S100A7 ZNF365 DEFB4A RAET1E SYT8 FGFR3 TFAP2C NHLH2 GBP6 DSG3 UGT1A7 VSIG10L NUAK2 BNC1 RAET1L ZNF296 ZNF724 KRT32 UPK3BL1 ALS2CL PLAC8 DTX2 KLK10 KLK11 RHCG RNF224 CLDN4 SLC39A2 ERO1A NIBAN2 S100A8 RHOD LGALS7 GPR78 A2ML1 S100A9 MAB21L3 TMPRSS11F CRB3 GSDMC ENDOU CCDC120 DHRS1 S100A11 DLK2 RRM2 PLEKHG6 ELF3 CEACAM6 SACK1B S100A14 MYH8 EDN2 SULT2B1 TBX6 REEP4 SCNN1B KLK12 CBLC PAX9 USH1G UPK3BL2 ARHGAP27 SFTA2 IQANK1 HR MUC21 EPHA1 TRIM29 RHOV UNC93A KRT16 SPINT1 TSPO TMPRSS11B CRCT1 CYP4F22 CKMT1A C3orf80 PROM2 SDR9C7 NCCRP1 GNA15 SH2D3A KRT15 SERPINB13 B3GNT8 SPRR2B CDCP1 SERPINB4 SERPINB11 TICAM1 KRT6C IL36A SLURP2 KLC3 LGALS9C SERPINB3 LAD1 PGLYRP4 ADGRF4 KLK6 FAM110C MAL EPHX3 SPRR2D MALL ARHGAP40 N4BP3 HES2 AQP3 SDCBP2 KRT78 HCAR3 ULBP2 CAPNS2 MYEOV SPRR3 FAM25C TICRR GABRP ANKRD22 SBSN ANXA1 SAMD9 TACSTD2 CXCR2 NIPAL1 CERS3 ANXA8 TMPRSS13 DEGS2 MPP7 FUT3 SOX15 MPZL3 NLRX1 SACK1G ALDH3A1 LY6D SOX2 FAM3D MAB21L4 UPK3B ATP12A MAL2 SPRR2A PI3 CLIC3 LYPD2 CPA4 SPNS2 ZSWIM4 ZBTB7C DKK4 OVOL1 RAPGEFL1 CSTB ALDH3B2 DEFB4B SPRR1A GLTP P2RY2 KRT3 CXCL17 CD164L2 NECTIN1 IPPK KLK13 COXFA4L2 FUT6 IL1RN SLC7A1 TMPRSS11E CBR3 AKR1B10 S100A2 CDA TENT5B FOXI2 SDR16C5 TRNP1 IL36G HOPX S100A16 SERPINB1 ADGRF1 GJB6 HSPB1 RASSF10 SACK1C JUP PTK6 NBEAL2 EVPL TMEM184A PITX1 SERPINB5 CLDN17 RIPK4 TMEM79 TUBA1C CAPN1 PLA2G3 GJB3 CARD14 C6orf132 MROH6 PRSS27 KRT6A IFFO2 CDKN2B LYPD3 EHD3 ESPL1 EPS8L2 LGALS9B EDAR EVPLL EFNA3 DENND2C CLCA2 CASTOR1 FZD10 PHLDA2 PLEKHN1 DYNAP SPRR2F FOXN1 PRSS22 ATG9B WNT10A KRT5 PGD TGM5 IRX4 FAT2 FAM25A SACK1H CTNNBIP1 CLDN7 TP53I3 KLF5 KRT6B NKX2-8 ANXA8L1 NMU TMPRSS11A RAET1G MDFI CLCA4 SMAGP GRHL3 C15orf62 SACK1D NOD2 EPGN TRIM16 SPRR1B CKMT1B RBBP8NL SDC1 IL20RB PPP1R13L BARX2 TMPRSS4 PPL SPINK5 DUOX1 IL1A RNF223

Column: mmc6.xlsx-Sheet1-Unnamed_1
Genes (74): TRIM16 FUT3 HCAR2 GRB7 KLK6 NECTIN4 SIM2 CLDN4 MROH6 HCAR3 ERO1A TACSTD2 SDCBP2 KLK1 RNF222 ARHGAP4 CEACAM6 FAM25A ATP12A LY6K ITPKC ELF3 NCCRP1 SACK1D CNPY2 PLAC8 PRDM1 OVOL1 ADGRF1 UPK3B TTC9 CRCT1 RNF39 RNASE7 TICAM1 TNFSF9 MUC2 TMPRSS11E CLDN7 RND3 EPHA2 MAPK13 CDCP1 SERPINB2 PLEKHN1 ARHGAP27 MXD1 CCDC12 CRB3 SAMD9 ECM1 CPA4 C1orf116 EPS8L1 PADI1 KLK7 SERPINB1 MYEOV SPNS2 FUT6 BMAL2 MUC4 CXCL17 PRSS22 FBXW10B DAPP1 ZSWIM4 HAS3 RNF223 KRT19 TMEM154 ATG9B CBR3 NUAK2

Column: mmc6.xlsx-Sheet1-Unnamed_4
Genes (98): SAPCD2 SACK1B RIPK4 CERS3 MUC21 IFFO2 KRT4 PLA2G3 HILPDA RAET1L ADH7 CSTA ALDH3A1 IL36G CAPNS2 USH1G BARX2 RAPGEFL1 SLURP1 DLK2 PI3 EPGN DSC3 CLCA4 IL36A SYT8 AKR1B1 KRT6C FABP5 CDKN2B SPRR2F DAPL1 IL2RB GJB6 CXCR2 FGFR3 LTB4R SERPINB11 TXNDC17 NHLH2 CLCA2 MPP7 KRT16 SOX2 SDR9C7 KLRG2 LY6D KLK12 TP63 RHOV BNIPL FAT2 GLTP TP53AIP1 IGFL1 LGALS9C EFNA3 RAB38 SPRR2E LTB4R2 PGLYRP4 SERPINB5 SPINK7 CD164L2 LGALS9B CRNN HOPX RAET1G TMPRSS11A SACK1C CALML3 ALDH3B2 FOXN1 FAM3D ENDOU PAK6 KRT13 NMU RAET1E NHERF1 GJB2 SPRR1A KRT5 SBSN SDC1 PKP1 SDR16C5 CRABP2 SERPINB13 SERPINB3 PADI3 CYP4F22 P2RY2 COXFA4L2 LPAR5 SPINK5 PGLYRP3 HSPB1

Column: mmc7.xlsx-Sheet1-Unnamed_1
Genes (9): PLAC8 PRSS22 HCAR3 SERPINB2 BMAL2 RNASE7 RND3 ATP12A MUC4

Column: mmc7.xlsx-Sheet1-Unnamed_3
Genes (65): EPHA2 FUT6 FUT3 LY6K ERO1A UPK3B CXCL17 ARHGAP27 SDCBP2 CLDN4 SPNS2 TMPRSS11E CRB3 NECTIN4 FBXW10B ARHGAP40 RNF39 SIM2 MUC20 CDCP1 SAMD9 TICAM1 KLK6 PRDM1 PADI1 ZSWIM4 CEACAM6 TMEM40 RNF222 NUAK2 KLK7 MYEOV MXD1 EPS8L1 HCAR2 SERPINB1 CBR3 CPA4 CRCT1 ADGRF1 SACK1D RNF223 TACSTD2 KRT19 TRIM16 ITPKC TTC9 ELF3 CLDN7 FAM25A CCDC120 OVOL1 C1orf116 MROH6 TNFSF9 ECM1 MAPK13 DAPP1 GRB7 TMEM154 PLEKHN1 KLK10 NCCRP1 ATG9B HAS3

Column: mmc7.xlsx-Sheet1-Unnamed_6
Genes (14): CAPN14 TICRR PLA2G3 SERPINB4 DUOXA1 FZD10 EHD3 TXN PADI3 EDAR TMPRSS4 E2F2 DUOX1 SERPINB3

Column: mmc7.xlsx-Sheet1-Unnamed_9
Genes (23): AKR1B10 SACK1C ENDOU KRT13 SPRR2F SLURP1 MUC21 IGFL1 CYP4F22 CXCR2 PGLYRP4 S100A8 SPINK7 IL36A CRNN BARX2 CALML3 EPGN SDR9C7 KLRG2 ALDH3A1 SPRR2E S100A7

Column: mmc7.xlsx-Sheet1-Unnamed_12
Genes (80): LTB4R HSPB1 PAK6 NMU TXNDC17 DLK2 GLTP DSC3 TMPRSS11A LTB4R2 BNIPL LGALS9C USH1G PADI3 PLA2G3 CERS3 COXFA4L2 KRT4 FAM3D FABP5 CLCA4 PI3 RAET1L FOXN1 GJB2 KRT6C IFFO2 PGLYRP3 CAPNS2 SACK1B SAPCD2 NHLH2 MPP7 P2RY2 SERPINB13 LY6D CRABP2 TP63 IL20RB RAPGEFL1 RHOV CD164L2 DAPL1 RIPK4 TP53AIP1 RAET1G ALDH3B2 GPR15LG SDC1 SERPINB3 FAT2 SYT8 KRT16 SOX2 RAB38 KRT5 SERPINB5 WNT10A IL36G EFNA3 SPRR1A CLCA2 SBSN GJB6 CDKN2B FGFR3 ADH7 KLK12 HOPX NHERF1 LPAR5 SPINK5 SDR16C5 HILPDA SERPINB11 CSTA RAET1E S100A7A PKP1 LGALS9B

Column: mmc7.xlsx-Sheet1-Unnamed_15
Genes (37): KRT19 SLURP2 VSIG10L ARHGAP40 KLK6 CIMAP2 KLK8 S100A9 PADI1 EDN2 EVPLL TMPRSS11B KRT78 TRNP1 SPRR3 LYNX1-SLURP2 SPRR2D CYSRT1 GDPD3 KRT24 TP53I3 DEGS2 FAM25A KRT32 DKK4 FUT6 CNFN MALL SCNN1B UPK3B IVL SPRR2B ECM1 CLIC3 TGM1 KRT15 C3orf80
